Paper: PMC7732448
Source: Rummagene, which extracts columns of genes from supplementary tables. Genes are given as human symbols even where the study used another organism, and not in the table's order.

Column: fimmu-11-559746.nxml--Gene_name
Caption: level after 1-year therapy in AIT responder cohort (P values less than 0.01) ( **Table 3**)  Serum proteins with significant change of expression levels after 1-year treatmentMUC5BCFHR1APOMORM2CRISP3C3ATRNPLGAMBPOLFM1LBPC4BPBLTA4H
Genes (13): C4BPB PLG APOM AMBP LTA ORM2 ATRN OLFM1 MUC5B CRISP3 C3 LBP CFHR1

Column: Table_1.xlsx-1_nonresponder_cohort-Gene_names
Caption: and 143 proteins were identified expressed differentially in non-responders ( Figures 3E, F and **Supplementary Table S1**)  Click here for additional data file
Genes (131): SERPING1 S100A9 GP1BA HSPA5 CDH5 LRP1 SERPINA1 TNXB THBS4 CNTN1 C4A ABI3BP PKM TF CRTAC1 FUCA2 PTPRJ C1QA HABP2 BCHE MMP9 S100A4 NCAM2 LAMB1 PGD THBS1 APOF SELL CAT CTSG PGK1 SERPINC1 CD14 VEPH1 PRDX2 CA2 AK1 GP5 VTN SPARCL1 A1BG HSP90B1 C1QB COMP F2 PROZ MEGF8 SLC3A2 SERPINA6 FLT4 ITIH1 CA1 NAGLU ORM1 FCN3 CD163 TIMP2 NCAM1 YWHAZ F9 COL6A3 CFP GAPDH SF3B1 SERPINF1 BTD YWHAE F10 IGF2 F13B HGFAC LRG1 MPO CHL1 LDHA HPX MSN LYZ SELP CFHR3 F12 ITIH4 APOA2 PLXDC2 CADM1 TNC GGH KNG1 SERPIND1 PRDX1 PZP GC VCAM1 C1S CPB2 TLN1 APOH CFH HBB PLTP PROC CPN1 IGFBP2 TTR APOD SERPINA11 MINPP1 CORO1A ENO1 C2 CP S100A8 CFL1 ICAM2 GPLD1 LCN2 HSP90AB1 CFHR2 PRG4 ALDOA C4BPA MBL2 ANPEP PROCR H4C1 ALCAM TFRC LTF DNAAF1 ARHGDIB SHBG

Column: Table_1.xlsx-2_responder_cohort-Gene_names
Caption: and 143 proteins were identified expressed differentially in non-responders ( Figures 3E, F and **Supplementary Table S1**)  Click here for additional data file
Genes (41): MSN C3 BCHE ABI3BP ARHGDIB PLG HSP90AB1 S100A8 CFHR1 MUC5B LTA4H SELL SERPIND1 DNAAF1 LTF APOH LBP MPO ORM2 CRISP3 TTR F2 AMBP APOM HSPA5 ENO1 F10 BTD S100A9 VCAM1 H4C1 ALDOA PROC OLFM1 C4BPB PKM LDHA APOF LCN2 ATRN PGD
